Gene lists read by software from the paper's tables and supplementary files (Rummagene). Names were converted to human gene symbols, whatever the organism studied; row order is not kept.

Genes (57): NSUN6 MVB12B CTIF NALCN KCTD8 IDH1 VSIR SP140 SEPTIN9 GRM7 CDKAL1 RORB CUX2 GCH1 CCL20 OR10W1 CYP1A1 DCC MYO1D KBTBD11 MAP3K20 COL14A1 NELL2 OTOF CSMD1 GNG2 CARF TRIM68 SAMD13 PLPPR5 PTAR1 LDHD FREM1 CDH6 ERBB4 CHRNA1 EDNRA GRIK4 CACNA2D4 HTR4 OR5B3 CTNNA2 ZNF490 MTUS2 ANKS1B CCL25 PCCB ZNF623 BACH2 STARD5 LINGO2 NAALADL2 TINAG CTNNA3 SPATA46 MAGI2 OR5B17
Column: pone.0019067.s006.xls-Sheet1-Unnamed_4
Caption: **Table S2**  Quantitative trait loci associated with 5 ASD traits. Language-impairment, deficits in nonverbal communication, impaired play skills, insistence on sameness and rituals, and delayed social development.(XLS)  Click here for additional data file

Paper: PMC3083416
